Paper: PMC8919637
Gene lists read by software from the paper's tables and supplementary files (Rummagene). Names were converted to human gene symbols, whatever the organism studied; row order is not kept.

Column: 12885_2022_9323_MOESM3_ESM.xls-Sheet1-UBE2G1
Caption: found that 160 potential target genes were predicted, including ROCK1 (Fig. 5A, Supplementary Table **3**)  Additional file 3. Supplementary Table 3
Genes (159): ADCY3 AHSG AP3B1 APTX ARGLU1 ARHGAP18 ARHGEF2 ARHGEF37 ARPC5L ATP1B1 BCL2L2 CALU CAMKK2 CASP7 CCNF CDH11 CDK13 CEP350 CERS5 CHFR CLOCK CNIH4 CNNM2 CNOT7 CRIM1 CRKL CRNKL1 CRTAP CTDSPL2 DAAM1 DCAF10 DCLRE1B DCUN1D3 DYNLT5 EEF2K EIF3J ELFN2 ENPEP ERI2 ESR1 EVI5 FAM107B FAM78A FANCA FBLIM1 FBXO28 FKBP1B FMR1 FZD3 GALNT1 GAN GDE1 GLYR1 GOSR1 GSPT1 HAND1 HCFC2 HELLS HIC2 HIF1AN HNRNPR HOXD8 IL17RD IRF1 ITPKB KAT7 KDELR1 KDM2B KDM4C KLF12 KLHDC10 KLHL15 KLHL28 KPNA6 LARP4B LCOR MAP3K2 MAPKAPK2 MAT2B MAX MED21 MED6 MED9 MEF2D MLLT3 MLX MON2 MOSPD1 MRFAP1 MTMR4 MYO1D NAA25 NAA40 NAA50 NABP1 NCKAP5 NETO2 NFYB NIPA2 NR4A3 NUCKS1 OGFOD1 ONECUT2 OSBPL3 PAQR8 PDCD7 PGF PPP6C PRDM10 PRKAA2 PRPF38B PSD3 PSMB2 PTPMT1 PYGO2 RAB11B RASA1 RBFOX2 RBM12 RLIM RNF141 ROCK1 RPE RPRM RSRC2 RYBP SECISBP2L SEPHS1 SEPTIN7 SGMS2 SH3BP5 SLC25A44 SLC45A3 SMARCA2 SMG1 SNIP1 SP1 SPTSSA SREK1IP1 STARD7 STIM2 STRN3 SUN2 TFDP2 TRIM5 TSPAN14 UBE3B VAPA VAV2 WWC1 ZBTB10 ZDHHC8 ZKSCAN8 ZMPSTE24 ZNF532 ZNF592 ZNF621 ZNF654 ZRANB1
